Gene lists read by software from the paper's tables and supplementary files (Rummagene). Names were converted to human gene symbols, whatever the organism studied; row order is not kept.

Genes (1224): ARHGAP18, CCL28, VRK2, GYPC, CDK6, GALR1, IGSF11, ADGRL3, RTL8C, NMBR, C2orf72, PAX6, ZRANB3, TF, CCDC150, MGMT, OR4F16, PHF14, TMC5, EPM2AIP1, LRRC69, INO80C, VIPR2, FOXN3, CACNA2D3, RPS29, DPP6, EDARADD, TMEM132B, COBL, LDLRAD4, TRAPPC9, PCDH20, GRM3, PAK2, NRG1, ARAP2, ERC2, GOT1, SEPHS2, CBLN4, SLCO1B1, PDE7A, MAML3, DCC, EIF4E3, NSUN3, CBLN1, ZNF43, SMPD4, PHACTR1, GALNTL6, FNIP2, SEMA3D, C3orf38, DCAF8L1, UGT3A2, ABCC4, CAPN11, BMP7, DIPK1A, HNF4A, FAM3B, PPP3CA, MTFR2, ARHGEF26, CDH18, RBMS3, MEF2C, SPHKAP, MEIS2, FBXL7, CAPZB, HTR2A, GSTA2, SGCZ, ENOX1, NSMAF, VEGFC, VEZT, GBP1, GRIA1, VPS37A, SMARCA1, NKAIN3, PDZRN3, PDE4D, MAP4K3, CPQ, UMODL1, HAO1, C13orf42, ELAVL2, LINGO2, TMTC2, FN1, BPNT2, INSC, CXADR, EYA1, CT83, CC2D2A, ADCY7, SMARCA2, TPK1, HECW2, DRGX, NDFIP1, VCX3A, COL26A1, GOLM1, DCN, OPN3, FERD3L, FMO4, MIS18A, HUNK, ASCC3, GSTK1, SETBP1, CFAP44, SH3GLB1, ZC4H2, NEDD4L, ZNF675, MMD, VPS13D, PCDH15, FAM124B, AFF2, VAV3, MTAP, SLITRK6, ACVR2A, SNX29, FAM110B, ZPBP, LAMB4, AASDHPPT, TSPAN8, UGT2A1, ROBO2, NEK11, SND1, APOA4, CRBN, MYH10, KHDRBS3, ANO4, CALCOCO2, TERF2IP, COP1, ARMC2, ITPR1, CEP170, ZPLD1, RNF144B, FANK1, MAMDC2, DLGAP1, MB21D2, ISL1, AK5, FAM135B, GABRG2, SEMA4D, NCOA7, ALX1, SATB1, GHRL, AADACL4, IZUMO3, SACK1B, ENAH, MXRA5, DPPA2, EMID1, SPOCK1, PTPN13, NRIP1, UPP2, PCLO, SLC8A1, SYNDIG1, ZCRB1, UPRT, ADGRV1, ARHGAP42, CELF4, ARHGEF1, CNTNAP5, SNED1, SLC7A14, TBXT, CDC14C, AFF3, WDR70, CHCHD3, AGPAT5, PCDH10, KCTD16, LSAMP, GIN1, STN1, CDH20, NLGN4Y, OCLN, AADAT, GPR39, OTC, RTTN, LGR4, CGNL1, STIMATE, TANC1, KCNA4, ATL2, FOXQ1, PIEZO2, SHISAL2B, PLXNC1, CYB5A, MRPS30, DCDC1, TMEM132D, EYS, KDM5D, RCAN1, LRRTM4, PSME3IP1, RNF122, ZFPM2, KYNU, HOXA1, GNG2, LRRC4C, SMC1A, CDYL2, TRIM25, ATP6V1H, TFAP2C, EHF, IPMK, ARHGAP26, POU2AF3, NLGN1, COLEC12, FSIP2, IGF1R, RNF152, KIF16B, DOCK5, SLITRK1, FTCDNL1, WWC1, LDLRAD3, PRR16, LRRC72, ATRX, MAGI1, PIGN, KIF26B, MMP16, MAN2A1, POFUT3, MEX3C, NEDD9, ANO5, PDGFC, CCDC34, RFX6, PDHA2, FHOD3, GREB1L, CPS1, CDH2, EIF2AK4, SNTG2, NDST3, IFT74, WDR72, KIF4B, APOA2, KIF13A, PKD1L1, SUPT6H, TEX11, SNCA, SORD, GRIK2, FAM133A, TNFRSF8, LGSN, SLC10A4, COG3, HEATR5B, DCLK3, KLHL29, DGKB, PDGFRA, MRPS28, APOA1, PTPRK, ASAP1, GBP6, BASP1, GLUD2, TES, PALD1, RGMB, PABPC4L, CNTNAP2, NID2, KCNIP4, MKLN1, ANTXR2, KIAA1217, PRR20E, ALCAM, GLB1, MRPL1, BCAS3, PLPPR1, FAM120B, INO80D, TAPT1, KANK1, AGBL4, SLC66A2, GPD2, NUP35, IMPG1, PRR20D, LRRC61, ABCA8, ATP5MF-PTCD1, POU3F4, SOD2, COL4A4, GLYATL3, WDFY1, SCN7A, MDH1, F2, SLC25A12, RAD51B, HRH2, ITPRID1, CADPS, USH2A, BFAR, GNA13, ABCB4, SLC27A6, CCDC154, LRPPRC, PSD3, LIMCH1, AKAP9, ZNF596, PLG, ADGRG1, GOLGA8B, AIMP1, STK31, POM121L12, PBX1, SNX16, ARHGAP10, RETNLB, POGK, VPS13C, LCORL, GRM8, UNC5D, CTNND2, ZNF236, GADL1, CASD1, STARD6, TRAM1L1, PDE4DIP, SLC25A13, PNPT1, PDE5A, GBP3, VIM, ETV6, EPHB4, CBX6, NUBPL, SLCO5A1, CHRM2, NCAPG2, TIAM1, UBE2W, ZC3H15, PITX2, OR6C3, GTF2A1, CST7, MGST1, ARHGAP24, C16orf78, LGI2, ITPA, CHRM5, KIRREL3, CADM2, ZNF407, DDX43, TLE1, TAFA2, FGA, HMGA2, CEBPD, FAT3, GAS1, SLC25A21, LRMDA, ADAD1, ST6GAL2, OSR1, RNF43, EGFR, ABCA1, DKK3, FSCB, GASK1B, COG1, NR1I2, PKIA, LMO7, INTS10, EPM2A, GRM1, TOM1L1, NEK10, TBC1D19, DSP, SHLD1, PSMA1, PLCH1, ATP9A, KCNJ3, NUDCD1, GLI2, RIPPLY3, AMER3, ASAH2, HS3ST4, CYRIA, POU2AF1, TTC28, GRAMD1C, TENM2, XPO7, SUCLG1, TMEM107, BMP2, IQCJ-SCHIP1, CNKSR2, PSAT1, DTNA, AMBP, TOMM7, FCRLA, FILIP1, VGLL1, GIPR, AGA, CYP27C1, RFPL4B, PDCD6IP, TLCD4, FLRT2, CLDN19, PCTP, ITGB8, UBA6, ELAPOR2, MANBA, BDH1, ADAMTS12, DYNC1I1, C4orf33, COL11A1, FRY, PDE7B, ANKRD7, FHIT, IFT57, ATP13A4, CHL1, INSIG1, CCSER1, JAKMIP2, CDH5, SEPTIN14, IGF2BP2, COL19A1, PLCZ1, AK7, NEURL1, LRP1B, CHST2, CERS6, EZR, SETD4, RAI14, FOCAD, APBB1IP, SFMBT2, LRCH3, AUTS2, REDIC1, LYRM9, ZWINT, GOLGA4, CCNE1, PCDH11X, TMEM18, PGS1, CTSO, SPAG16, ANKFN1, ERBB4, CTNNA2, TRIOBP, TM4SF18, SULT1B1, DRD5, MYSM1, TERB2, PTH2R, NYAP2, LBH, AKR1C8, ASIP, PCMTD1, ZNF133, ADAMTS9, OSTC, PHLPP1, SPATS2L, NUP42, ZNHIT6, TMEM131L, MYO5C, RUNX1T1, GALNT13, SUGCT, MCC, CDH12, KCNH7, CDK14, FAM114A1, ASB7, PTPRD, FSTL5, PTN, CA2, ITIH6, ERVMER34-1, TTC7B, RBM47, CD274, LGALS9C, GPC6, LAMB1, DENND1B, LYPLAL1, TNC, RGS7, GPR26, EXPH5, SH3BP5, CPLANE1, STXBP6, KBTBD2, FRYL, WDSUB1, PRLR, USP32, KCTD12, SH3YL1, ZNF730, MBOAT1, RNF128, MEI4, PDK3, SAFB2, LRBA, ARGLU1, FAM180A, E2F7, NRBF2, YAE1, CCDC102B, TNKS, MARCHF1, ACTRT1, TNS3, NETO1, PLPPR5, CMPK1, MMUT, FETUB, SNX25, BBS9, GULP1, FMN2, PRDM8, SCN3A, TMIGD3, RUFY3, ZNF326, PPP2R2B, SULT1E1, SPIC, RNLS, HOXB1, HDAC9, FCER1A, SH3GL2, SLCO3A1, NIPAL2, VAPA, MAP3K4, CNTN4, TBC1D22A, LIPG, SERPINA1, FOXP1, TRPM6, FARP1, NELL1, SNX9, SORBS1, SRARP, EVX2, DNMBP, TNFSF18, TCF7L1, DEFA6, GOLGA8K, DUSP6, AQP7, LYPD6B, ZNF516, CXCL17, ZNRF2, ATXN7, HSD17B4, PRKN, FBXO4, KAT6B, SLC1A1, HINT1, ETV1, PHLDB2, PRKG2, DPP4, UST, DNAJB6, CSGALNACT1, CCSER2, RBFOX1, MAGI2, HDGFL1, RSPO3, SLC14A2, TMEM51, NSG2, OLFM2, THADA, PPP1R3A, OR1J2, CCDC169-SOHLH2, TTC6, KCNJ16, EVA1C, KCND2, PTPRT, LHFPL3, FAM174B, SNX31, EPHA3, HSPB8, DTWD2, SYF2, KDM6A, PRIM2, FOXD2, ST6GALNAC3, CACNG1, RCN1, XIRP2, ARG1, SMLR1, LUZP2, OR9Q1, ELAVL4, MMP24, OTOL1, AFG2A, MBTPS1, TRANK1, PRSS12, NR4A2, ZNF717, ELL2, SEMA6A, ANGPTL5, ADGRB3, RETREG1, SP100, LTBP1, PLPP3, CTTNBP2, DKK2, C5orf22, GPAM, SLC24A2, ARHGAP22, NAGPA, ANKH, CREB3L2, SLC39A11, SCFD2, CEP78, HPX, LDHB, SOX14, STAG1, METTL18, ST3GAL1, SSBP2, ELAC1, FUT9, DNAH14, GK5, GAPDHS, PAPSS2, FNDC3B, SLC26A7, IGSF9, DIPK2A, KDM4C, SLC17A6, PKDCC, STXBP4, WWOX, FAXDC2, KCNH8, NRG3, KLF4, ANXA5, RB1CC1, DSG1, RESF1, ADGRG6, LRIG3, COG5, TMEM215, MBD2, EGFL7, SOX11, NR3C2, CDK1, MAL2, SSBP3, PDE4B, PGRMC2, FRRS1, RASSF6, ECHDC1, KCNMA1, PKD1L3, MPZL1, UPK3A, TMEM245, FAT4, ME3, PIK3CG, CPXCR1, LGALS9B, PTBP2, APOB, DGKH, PAGE2, CHN2, ULK4, AK3, MIS18BP1, TDRD3, SOX17, TGFB2, EPB41L2, NFIB, FBXO33, SMIM3, CDH7, MED13L, ZKSCAN1, LMO1, AGBL3, ASAP2, NCOR1, SFI1, MIX23, OR1M1, GPR141, GRSF1, IPO11, NRXN3, CBLB, BRINP1, CSMD2, PCSK2, DNAH5, XYLB, ASMT, SPAG17, RAPGEF2, TECRL, CEP135, RASA1, GALNT15, XIAP, CEMIP2, RPL10L, MAK, TPD52L3, CLEC14A, CALCRL, LIPH, LARGE1, AMIGO2, SH2D4B, LPAR4, ZNF423, APTX, GJA1, GLYATL1, QSOX1, BCL9, MTSS1, SDHAF3, SPATA6L, QKI, LAMA2, AGTR1, RBM46, CNNM3, THSD7B, LRRC8D, COL24A1, KIF5B, ZC3H12C, TLE3, P2RY1, TMEM63C, BHLHE40, RIT2, MEOX2, COBLL1, DOCK4, TBL1Y, ALDH1A1, CEP85L, SLC16A7, ATP6V0E2, SNX13, SLC45A4, SNX19, NKX2-8, PPP6R2, DNAH9, ADAMTS15, EPHA6, CTNNA3, ITGB5, WASHC3, USP25, FGF12, TRHDE, ST18, PSPH, H2AP, CFAP47, VCX, GC, TMEM26, LURAP1L, MDGA2, FGG, RPAP3, SLC24A4, CLCC1, KALRN, FAM107B, TCEAL2, SATB2, SH3D19, EIF1B, SKA1, ASTN2, RREB1, EPHA4, CAPN9, RASGEF1B, ECT2L, ZNF431, FAXC, PBDC1, CTSC, TMEM161B, WHRN, MTNR1B, HACE1, CCDC25, ANKS1B, KIZ, TK2, CLXN, BCR, DPP10, EYA2, IL36R, LRFN5, NALF1, PISD, ENPP2, PRDM9, CSTPP1, DENND2B, CST5, NXT1, RARB, EDN3, UNC80, HS6ST1, SASH1, PRDM5, IL21, UBL7, SGIP1, PTPN21, NMUR2, VGLL3, ANKRD6, BRINP3, GFM1, OXR1, PPP1R1C, CDH8, KIAA1328, PLCB1, PRDM2, GBA3, DPYD, SPART, DOK6, TAF3, NPY4R, PDE10A, JAK1, SEL1L, ABCA4, SLC4A4, ACOX2, BIN1, EDIL3, COL21A1, GALC, PWWP3B, PRICKLE2, CAAP1, PCDH7, FSHR, ADARB2, LHX9, AMBN, NEURL1B, MACROD2, CDH6, TMED9, SHROOM2, SLC13A2, THSD7A, KCNV1, ST7, TUSC3, XG, FGD6, GAREM1, TRPS1, AK4, NXPH1, SESN1, LYZ, C4orf17, EFR3A, TBC1D32, CLSTN2, CLVS1, SIK2, HACL1, VPS35L, DCAF7, MANEA, ASB3, GLI3, KCNB2, TSHZ1, AIG1, SLC22A1, EGFLAM, ATRNL1, PLOD2, TFPI, NFIA, SLCO1A2, BCKDHB, SPOCK2, NTRK2, BTBD3, MAP3K7CL, POU3F2, PLD5, CTIF, KIF2B, FOXI2, NETO2, BABAM2, MBOAT2, FOXP2, ARHGEF38, STAMBPL1, CCDC85A, SEMA3A, PTAR1, ACVR1C, LMX1A, CRPPA, MPHOSPH6, GYPA, PPM1A, CCDC178, TFCP2L1, AOPEP, DCAF5, CA10, SH3RF1, EDN1, NKAIN2, BARHL2, PLEKHA7, MMP8, NBAS, ERRFI1, ZNF804A, TIMM23B, TRIM71, DDX47, GPBP1, ZNF83, SORCS3, CD200, MACIR, GLRX3, ADAMTS20, ARID1B, ADAM28, CDH13, SLC39A10, FZD1, ACO1, LPAR1, CARHSP1, SCD5, RASEF, SLC22A16, YTHDC1, AHR, PAX5, ANXA3, POP4, ST8SIA4, CCBE1, TLE4, SH3BGRL2, PRELID2, QDPR, C6orf58, NRXN1, MALRD1, PRCP, PMCH, SPTLC3, CCDC190, PRKAG2, RASA2, MIPOL1, PCDH18, MYO3B, FAM50B, WRN, SNTB1, AGTPBP1, ZNF385D, ARHGAP15, ANKRD33B, HLCS, NUDT18, HTR1F, ZNF611, RBPJ, HYCC1, RARA, TTC8, DMD, GALNTL5, BCHE, GTF2E1, FURIN, METTL4, ADAMTSL1, TMPRSS13, NT5C1B-RDH14, C1orf87, AGMO, BCL6, KSR2, PIK3C2G, COL22A1, TOX, IRAK1BP1, GLYAT, MTHFD2L, CT47B1, TFAP2B, BCL2L1, RPLP1, GABRB1, RCL1, TUSC1, EVA1A, TSN, CNTNAP3B, FTMT, FREM2, SPANXN3, ITM2A, MGAT4C, SPMIP3, POLR1F, LPP, CFAP299, CCNG1, XBP1, ADGRA3, TMEM132C, ETV3, PROM2, SLC5A8, CSMD3, CLRN3, CHD6, TGIF2LX, RUMY2, RUNDC3B, KCNN2, ARHGAP6, TSHZ2, ATOH1, ECPAS, TACR3, UBASH3B, CBLN2, SLCO1B3, TENM4, COX7B2, NOL4, C1orf105, IQSEC2, IMMP2L, FAM9B, HMGCS2, H1-1, ELAPOR1, ZXDB, VRK1, GBE1, TGFBR3, GRIK1, STX12, NAALADL2, CTDSPL, FADS1, SOWAHC, TBC1D9, ZNF711, PDE1C, SPANXN4, DEPDC1B, SOX5, PPHLN1, ECE1, OR8I2, ACSL3, AGBL1, SPON1, DLG2, DAAM1, SPOPL, SLC9A2, CH25H, AP1S3, INTU, PTK2B, SLC6A2, CFAP20DC
Column: NIHMS1534202-supplement-6.xlsx-FG_down-symbol
Caption: becoming less accessible and only a small number of sites gaining accessibility (Figure S3B; **Table S6**)

Genes (109): METTL15, NDNF, FBXO16, EML1, KLHL13, PCDH18, PODXL, PKNOX2, CDH19, N4BP3, AXDND1, CRY2, BIN1, SLC6A19, ID1, EEF2KMT, PTPRN2, COL23A1, GPR25, BMPR2, TMEM17, NR5A2, HK1, NES, SSH1, ST6GAL1, UBE2D2, JAKMIP1, DCBLD1, NHSL2, SLC16A7, ITPR3, STON1-GTF2A1L, NOS3, PJA1, MYF6, SPOCK3, SHISA3, GRTP1, SRD5A2, PCDH1, CACNG2, ZMYND8, P3H2, GLI2, VAT1L, RNASE11, MCM8, TRIM64B, CACNA2D2, LUZP2, TGIF2, NFATC1, ARHGAP23, IQSEC1, FRK, HSD17B4, KCNK12, SKI, DIS3L2, GPR75-ASB3, LINGO2, DNAJB9, CCDC88C, PALM2AKAP2, UST, DLGAP2, CDH22, HCK, RGS2, SALL3, ANK3, LHX6, SMYD2, AGAP3, ZCCHC13, FRS2, COG7, BCAR1, ZNF469, PCIF1, FAM124A, UTS2R, SLC45A3, CCHCR1, PGBD5, KIF26B, ZMIZ1, EPC2, WASL, ROBO1, APBB1, PDE1C, MMS19, DPYSL2, IQSEC3, SYN1, GALNT17, KCNK2, DNMT3B, APBB2, CELF5, ATXN10, TMEM184C, ZIC3, PAPSS1, SNX19, KIF2A, TRIM64
Column: NIHMS1534202-supplement-6.xlsx-PP1_up-symbol
Caption: becoming less accessible and only a small number of sites gaining accessibility (Figure S3B; **Table S6**)

Genes (430): KLF4, FAM135B, CAPRIN2, PITX2, RASEF, ANK3, FAM13C, CNNM2, VTCN1, ARB2A, SPATA18, OR13F1, TECRL, PIEZO2, ZXDB, FEM1C, GPAT4, AADACL4, INO80D, DMD, KLF5, ALS2, RPS29, PALM2AKAP2, TECR, MUC16, TRAPPC9, NHLRC2, RNF152, MACROD2, TJP1, HDAC4, KDM4C, RFESD, FCAR, GOT2, LIPC, CFAP20DC, DENND1A, BMPER, PDCD2, TGFBR1, FER1L6, NRXN1, TAAR2, CH25H, SCNN1G, SIPA1L3, GLYATL2, HERC6, SALL1, AGTR1, CSMD1, CDK14, FMN2, LHX8, OR4F3, OSBPL1A, LRP1B, MAL, WDR72, RPS6KL1, GNA13, TMEM229A, ASTN2, DCC, KIAA1549L, PLPP4, SPOPL, LINGO2, FAM133A, EDNRA, TBC1D4, MC2R, PARM1, CBX6, NUFIP1, FRRS1, PPARGC1A, ENOX1, TENT2, SNTG2, MDGA2, EEPD1, ZNF486, OR5C1, MAD2L1, PTPRT, LYPLAL1, TMC5, HTR2A, SKAP2, DDX43, SPART, LGSN, ZNF572, PDIA5, GLUD2, COL4A3, AKAP12, AJAP1, DSCAM, ATP2A3, CT47B1, MGAM2, GJA1, KCNAB1, WDR45B, HTR1F, IGFBP3, ROPN1B, SDK1, CREB3L2, BRINP1, CYP2S1, SLC14A2, FAM162A, ASCC2, MDN1, COBL, CHD6, ADAMTS9, DLC1, CCNA1, NCAM1, PCDHA2, INPP5A, EDA2R, TCHH, PLOD2, CADM2, KCNJ6, SRY, CTBP2, RMDN3, ZNRF4, IMPG1, TTLL7, RANBP17, FNDC1, ABCA6, NAP1L3, ASAP1, SACS, CBLN4, IRX3, XIRP2, GGTLC1, SYN3, TNFRSF11A, OR4F21, ZFPM2, GAGE1, TERB2, GRAMD2B, CSMD3, KAT6B, CADPS2, IGF1, VRK2, PARD3B, DLGAP2, TRIM69, PLGLB2, MLPH, MN1, CBLB, ZFHX3, PTPRN2, DCSTAMP, KIZ, CDH13, TGIF1, GRK5, TUNAR, HAO1, HMGA2, LRRIQ3, ZNF626, CHST8, GPR141, NUAK1, KCNIP3, GPR156, PRLR, POU6F2, VPS13D, PRSS1, KCTD16, ASB7, ZNF445, ATP6V0E2, WBP1L, GRIA4, NEK11, TIAM1, C10orf90, IRX2, HS3ST4, ZNF440, ZNF675, CETN3, TMEM98, TBC1D1, EPC1, LDLRAD4, RBPJ, MTSS1, SHOX2, CSNK1A1L, ZNF184, GTF3A, GLYAT, DIP2C, PTPRD, PROX1, CDHR3, LGALS9C, ZNF420, BBS9, AGBL4, FBXO25, ITGAV, RGPD1, PPP1R12A, CBLN2, CNIH3, FRMD4A, RABGAP1, C12orf42, SH3BP4, SRFBP1, PROM2, TP53INP1, GLI3, CCDC91, KIAA1217, ZNF506, ELMO1, ABLIM2, MAST2, OR1J2, GBE1, SLITRK1, CHN2, SOX11, CACNA1C, TBL1X, LRRIQ1, SLITRK6, VGLL3, TSHZ2, CLEC14A, ITPR3, OR9Q1, FOXP1, MEI4, SIDT2, TCEAL2, OXR1, SEMA5A, ROPN1, CLDN18, LYZL2, KDR, CTNNB1, FANK1, PODXL, FUT8, NAMPT, MEOX2, CDCP1, TRPS1, KLHL35, DSE, PRMT3, CNTN6, CTNNA3, GPC1, C3orf38, DHRSX, CDH10, GRIA1, DNAH9, HOXA1, USP25, PRKG1, S100P, FAM107B, CREG2, DPP6, SLITRK4, HINT1, EPM2A, TMC7, GPR158, DUSP26, ANKS1B, SYNDIG1, ZWINT, C5orf46, CST8, BUD13, NBPF20, SLC4A8, KANK1, HEPH, PDE11A, PDE1B, ZNF33B, SKAP1, SULF2, DGKI, GFRA1, RRM2, SLC25A36, TLE4, TTC39C, YTHDC2, LYPD6B, LEMD3, OR4F16, PACRG, ETV1, HCN1, MYH4, PIF1, SYPL1, PRKD1, F9, WWOX, CDC42EP3, TNC, CRLS1, AGA, LRMDA, TBC1D19, TRAPPC11, POM121L12, ARHGAP10, CCDC125, NKAIN2, PIPOX, RFPL4B, HAND1, CEP112, DUSP29, HS3ST3B1, MMP2, EYS, DKK3, MEI1, CD83, TATDN2, GAD2, ZSCAN30, NOL4, NTN4, HS3ST3A1, SLC26A3, PAPLN, NTRK2, FOXB1, TDP1, ANO2, MICU1, OSR1, PRDM9, RAD23B, ANKRD33B, TTLL5, ZNF429, BRINP3, JARID2, BTBD3, CDYL2, SORD, FBLN5, ZNF100, ELAVL4, TAB2, ARPIN-AP3S2, PDCD6IP, IZUMO3, MC3R, NR2F2, PRKN, ETS1, ACVR2A, ADI1, MAOA, HEG1, GRM1, MAP2K5, KRT18, MINPP1, ATP8A2, SLC25A21, ZNF703, CDH20, KIF26B, CLEC4G, OR1E1, CCDC190, FLT4, USP8, SPOCK3, HHIPL1, PHF14, KCNMA1, CYP26A1, SEPTIN14, COL11A1, CSGALNACT1, ARHGAP6, VSNL1, TEX15, ABCC4, RAD51B, GHR, CRMP1, GCNT2, DDX6, SOD2, PRR20D, ZNF860, BIN1, UMOD, CD93, CDH2
Column: NIHMS1534202-supplement-6.xlsx-PP1_down-symbol
Caption: becoming less accessible and only a small number of sites gaining accessibility (Figure S3B; **Table S6**)

Genes (776): MKRN1, IRX2, PCP4L1, CUEDC1, CDHR3, RPL41, TUBE1, PRSS3, THSD7B, NPTX2, FAT3, MMRN2, TMCC3, SPON2, UBASH3B, FAM217B, DNAJC22, ELOVL6, RAB17, UNC13A, RASSF6, CMTM8, MYOF, TTN, L1TD1, SACM1L, LZTS1, ARMC3, PCDHA12, NR5A2, ITPRID1, ANOS1, SERPINE1, SALL1, ENPP2, F2R, FGFBP3, TCEAL7, GRIN2B, SYT6, MCOLN3, FAM3B, PRRT2, CLIC6, RYR1, CD37, CACNG7, ZSCAN10, NCAN, WASF3, CDC50B, MYO6, PKNOX2, ID1, C1orf116, OTULINL, ZIC2, EDNRA, PPL, CBX7, PLCH1, CTNNAL1, NOVA2, STAT1, PGM5, PLCXD3, ETV1, DOK6, PARD3, LCTL, DPF1, NRXN2, FOXP1, GFPT2, FZD3, CACNG8, SPINK2, KIF21A, PRKX, PCDHA2, MAST4, PLAGL1, MORC4, ITGA9, ZNF503, ZNF502, ZNF761, BRSK2, MARVELD2, CGNL1, RGS6, TCEAL2, PRR15, NEDD4L, MPP2, MKLN1, PTPRZ1, ZNF101, MYCN, ADD2, LRCH1, RASGEF1A, PCDHB9, TES, PRDM16, DIAPH2, PLXNC1, FABP7, SPOCK3, FCHO1, APCDD1, LGALS1, GOLM1, EPHB6, SAT2, CSMD2, ACAN, INPP4A, TMEM38B, NMNAT2, CDA, LYPD6, LDLRAD4, ARHGAP23, FGFRL1, NR3C1, PTPRO, TSHZ2, CMTM5, PPP2R5B, SLC43A1, DOK1, PDIA3, RGS3, SLC7A3, FAM124A, RAB3IP, SSTR2, SPRY1, TMEM100, IGF2, ITPR3, SFRP1, EFHD1, EDNRB, CELF5, PPP2R2B, FBLN2, EYA2, PLD1, SEPTIN11, VAMP8, RPS6KA2, ONECUT2, WT1, CD63, COL1A2, RBM46, UST, LUM, RBPMS2, TUBA4A, CTSB, ZMAT4, CCDC40, CACNA1D, RIGI, ID3, ARHGEF4, SGK3, MYL3, IGFBP5, SYT1, RORB, NRP1, ZNF469, HLA-C, CKMT1A, SYNGR3, PRSS12, SYT11, SLC29A4, DPYD, NBPF10, TSPAN18, PMEPA1, CHN2, DCBLD1, SYNJ2, GALNT10, PIM2, TTYH1, GPD1, PRMT2IP, NUDT4, AGA, GRB7, OR51Q1, PDE11A, CNMD, GAPVD1, GAP43, NRG1, CHCHD2, LPAR4, ANKRD45, CADPS, SLC7A8, ALPL, ATP8A2, SNRPD1, ADAMTS18, ODAD4, NBL1, FRMD4B, DMTN, DDX25, MEGF10, SLCO4A1, ITGA7, MET, CHKB, LYST, INO80C, DNAI3, ZNF536, DEPP1, CLDN1, DRICH1, CYP2S1, SLITRK3, SH3PXD2A, NEBL, TBXT, SPTLC3, MAML2, OSBPL1A, NEURL1B, FZD8, COLEC11, RHOU, CNKSR3, COL6A1, HLA-DPB1, ANK2, DPPA4, EEA1, RIMS4, TNMD, CAPN2, CDH24, SGTA, DTX3L, CCBE1, GREM2, PRDM1, COL13A1, EIF4E1B, TMCC2, TP53I11, PLXNB2, CCDC141, ETS2, CCK, BMERB1, MEIS1, CRYBG2, SPATS2L, PTPN13, SLC7A7, NMRK2, TLN2, GDPD5, TMEM35A, TRPC5, HHEX, BMP7, C6orf141, LGR4, KCND3, FBLN5, PROX1, CAT, EXPH5, MPZ, AKR1B1, PLCL1, USP44, CAV2, LGR5, ZIC5, SDF2L1, PPP1R1B, FEZF2, VWF, LPGAT1, C1orf54, PTPRG, SYDE2, GLI1, SSBP3, NLGN3, CDH10, ATCAY, SLC30A3, MMP14, CPT1A, KCNH3, C16orf89, PRTG, FOXP2, ADORA1, SMPD1, PALM3, PAPLN, CACNA1G, NRCAM, BMP1, SRGAP3, ELAPOR2, TSHZ1, STMN2, TFPI, ZNF488, HOXB5, PCDH19, JARID2, ERRFI1, PNMA8B, ATP1B2, CST1, GABRA3, PAICS, MAP2, RAMP1, RNASE1, DGKD, KRT4, DUSP8, NPTX1, GNB4, GRB14, GRIK5, SLC30A4, STX17, IRX1, TRPM3, CFAP95, ARHGAP42, SLC40A1, TNFSF9, ST6GALNAC2, CUX2, NUDT19, WNK2, ASTN1, SLC47A1, PCDH7, RGS16, DEUP1, VCL, SOX21, CCNB2, ELOVL5, NRXN1, VRTN, MAOA, RNF125, FRAS1, ACTN3, SLC6A8, CLIP4, GAS2L1, TRPS1, VAX1, PDIA4, PLLP, SSX2IP, FHOD3, BPNT2, ALKBH3, SPTBN2, CBFA2T3, NFIB, C5, ONECUT3, MNS1, CA11, BEND4, DDIT4L, HESX1, GLUL, PRKG1, BCAR1, TENM4, BTBD17, FERMT1, RCOR3, HPF1, AGO4, FAM53B, FGG, GPR20, CEND1, FZD5, SUSD3, DNMT3B, OAF, PCDHA5, SUCO, GLUD2, S100A4, SYNE2, PDE8B, GAR1, PRKCB, UNC5B, HNF4G, FEZF1, DNAH5, TGFBR3, DDX56, GDA, FGF18, CPN1, RASGRP2, CNN1, SULT4A1, ZFR2, COBL, LASP1NB, FZD7, TMEM132B, FOXO6, PDE2A, MARCHF11, SLC4A11, TSC22D3, SDC4, HOXB7, CYP26A1, ZFHX3, FRY, CREB3L2, VLDLR, DTX1, COBLL1, EDIL3, NDP, TEKT2, ATP5F1A, MTUS1, UGP2, IFI16, WFDC2, CPNE5, KPNA2, OLFML2B, COL9A2, ANG, AK4, DGAT2, RBP4, STAMBPL1, TBX1, CHP2, SOX15, KLHL14, TTC3, LRRC4B, HS3ST5, CFAP251, SETBP1, PDIA5, PBX1, ZXDA, ITGAV, JPH4, S100A10, TXNDC16, HPX, RAN, VAPA, CSMD3, POU5F1B, POLR2A, OSTC, SPAG6, BSPRY, EEF1A2, SORL1, SLCO5A1, GOLGA4, LAMB2, RPL10L, SLC27A2, CSGALNACT1, NSMCE1, MDGA2, SH3BGR, WNT3, PPARA, TENT5C, LYPD6B, SLC10A4, PYGO1, EMX1, CASP7, DPYSL3, IFFO2, KCNK12, MTARC1, NPR1, ZNF704, NOS3, PIP4P2, UTP25, ARHGAP29, STPG2, CACNA2D2, PROM1, ACP3, RAB6B, ELL2, FEZ1, TSEN15, RIPPLY3, ZBTB16, PMEL, SLITRK5, HTR3A, TCF15, TAFA4, APOC1, FAM222A, RBFOX3, LRATD1, MTCL3, FBXO28, PSMB8, LRRK2, ZMAT1, PDX1, KCNK10, MT1F, HERC3, BIN1, PLP1, NFIA, NR4A3, WDR72, TRIM25, SLC7A5, TRIM38, NOTCH2, PRSS1, CLIC5, SEZ6L, ALAS2, FOXA2, LYPD1, DEPDC1, S100Z, ENPP1, PRSS35, ARHGEF10L, DNAJC1, SLC13A2, CRYBA4, RYR2, DGKI, JMY, CD300E, TRIM6, DIO3, BAALC, LRRC75A, TCHH, POU3F1, ACTA1, ZBTB42, EMID1, MPP1, MYCL, CYTL1, GATA3, FHAD1, MED19, GATM, CGN, YDJC, ANGPT2, LRRTM4, KCNG3, CCND1, RET, DRC1, ZFHX4, NR2F2, LOXL2, CST6, SERPINB6, HGD, SFRP2, RBM24, SPTSSB, CFAP45, HBE1, PPP3CA, KRT222, ECE1, RBM47, ANKRD50, PRDX6, ELF4, HHIPL2, CCDC90B, TMED8, CNIH4, FAM110D, ERVH48-1, SSBP2, PCTP, RAI2, NPM2, KLHDC10, PIMREG, RALGPS2, SERPINF2, MAN2B2, ERC2, ESAM, TFG, DCN, PLSCR4, CAVIN2, UNC80, GAREM1, FZD4, ST14, PAMR1, TOX2, CHST1, ADD3, COL15A1, GPR176, CTNNA2, CYFIP2, ELAVL2, THY1, MAL2, ZIC1, SH2D5, C1orf21, IRS2, SMAD3, CHST15, NR3C2, ZNF552, PTPRN2, CDX2, C1GALT1, UGT3A1, TFRC, CA14, HTR1D, DNASE2, MARVELD3, LAMB1, PDGFRA, RETREG1, PLEKHG4, TRPM6, SNTG2, CYB561, GATA2, PLCB1, GATA6, IZUMO2, CPNE8, C2orf72, GALNT16, PITX1, PTPRT, FAM24B, CEP70, KLHL12, STMN4, SRD5A3, KAZALD1, NPTXR, CNR1, HOXB4, TMEM38A, CRLF1, SLITRK2, OLFML2A, ZNF296, HLA-B, TMEM63A, DMD, POU5F1, KLKB1, UQCC5, ST3GAL6, CAMKV, KIF26A, NPDC1, EPHB3, LRATD2, BST2, ANKH, CDH4, ATP1A2, H1-1, LRRN4, FMOD, GASK1B, TRPC4, DOCK8, PDGFC, RBPMS, WSCD1, TAFA5, GPR19, IGDCC3, PDPN, LFNG, VIM, PROC, ISYNA1, SEPTIN6, GGACT, ZFPM2, RBP1, SPOCK2, ECT2, ECEL1, C2orf80, NLRP2, USP18, NIPSNAP3A, FGFR1, GLI2, CRMP1, TEX15, GDPD2, HS3ST3A1, MLXIPL, KIF5A, ADAM19, H4C8, H3C1, ALDH9A1, YPEL5, PHACTR1, VTN, POFUT4, AP1S2, SULF2, DCLK3, ARHGAP26, PCDH10, MICAL1, DDX43, KLHDC8A, TCN1, ARHGAP10, COL1A1, CASZ1, FST, FAM131B, CHDH, PLXDC2, IQGAP2, MECOM
Column: NIHMS1534202-supplement-5.xlsx-890_differentially_expressed-symbol
Caption: different expression in at least one stage-matched comparison between WT and FOXA2 KO cells (**Table S5**)

Genes (772): SFPQ, TBC1D22B, KANK1, RAB12, SORD, GLCCI1, MRTFA, EEFSEC, SSH2, ASCC1, PREP, PPARA, PAK5, CTDSPL, NDUFB4, TRAPPC9, CRADD, EPHB6, TBC1D9, MOCS1, TMEM260, SYNJ2, ACTN4, HERC6, UGT2B10, TNS1, PMS2, HABP2, FTO, KYAT1, PARD6G, FLT4, FHIP1A, SERINC5, RASEF, CLASRP, ADD1, ANXA6, STC2, DPP10, DENND1A, PSAPL1, DPYSL5, CHN1, PDE4B, KBTBD8, ISX, STARD10, POC1A, MAP2, ITGA6, VWA8, OR4E2, TRIM9, SLC23A2, CACNA1C, PDE8B, FAM9B, CYP26A1, CCDC125, TSC22D3, RFX2, DLGAP2, SH3BP4, ROCK2, DLG2, CWC22, RANBP3, CPA5, CD163L1, PRIMA1, LASP1, CALHM4, FHIT, GNA14, CD83, AKAP12, OSBPL3, GCOM1, TNS3, ASAP1, GRAP2, MAP3K4, NCAPH, ZFPM2, CHI3L1, MTUS2, GASK1B, TBC1D4, TRAF3, ANKRD50, ABLIM2, ASCC2, MFSD6L, RAPGEF1, CSGALNACT1, MTSS1, CH25H, RTL8B, MICU1, ELMO1, BBS9, ANAPC1, BPGM, NOTCH1, SLC12A3, DEFB136, CLIP2, WWP2, ERGIC1, TRIO, ARHGAP10, DHRS7B, MFHAS1, PRKCA, KRTAP3-1, SPIDR, MANEA, HTR1A, EPM2A, DRICH1, GCNT2, WDR70, SYNDIG1, FST, SLC38A6, TBX5, UBE2H, ARB2A, SCNN1G, TCAIM, VTI1A, SMTN, CACNG6, NUP210, TPRG1, BNIP5, AGAP9, FOXP1, PODXL, ALK, RASGRF2, DMD, CSRNP3, EDN3, BCL6, BRINP1, PLK2, PUS7, FFAR2, LRBA, ZNF704, PABIR2, MAPK4, ZNRF3, PLEKHG1, TGFBR2, ZNF860, SMCO4, ANKS1A, IRX3, CAPRIN2, STARD7, SH3RF2, SULF2, DENND5B, CREB3L2, MLLT3, APPL2, BOD1, ZNF532, PLGLB2, TXLNG, KCNU1, SALL3, GABBR2, AGPS, CD28, CHD6, ARID5B, SH3KBP1, SS18, COTL1, ISLR, TSHZ3, CHN2, DYNLT3, ARID1B, FAM167A, ICOS, FSTL5, SP3, GMDS, PDE4D, ZBTB21, SYNE3, TVP23C-CDRT4, DKK3, NAIP, MYO1G, PDE11A, GATA4, RAPGEF4, AGTPBP1, CRTC1, SLC9C1, NRP2, XBP1, PITX2, WNK2, UNC5C, ARHGAP17, NXT1, SPOCK3, GATA6, CHCHD6, CCL8, NHSL1, NBPF20, RAB10, RP2, INO80D, CDH2, PLCE1, IDO2, CGNL1, IMPG1, RAB1A, PEBP4, STK26, RRM2, HS6ST2, VWF, STIM2, BCAS3, DGCR6, CTAGE1, IGSF1, SFRP1, MRTFB, SEMA6D, FGD5, PRAG1, PDGFRL, SLC7A14, CNIH3, DTHD1, KRT38, SIPA1L3, BOD1L2, TSHZ2, VAT1L, PDHA2, SLC22A23, IFNGR1, HORMAD2, PPP2R2B, CTNNA2, CPXCR1, SCUBE1, HDHD3, CHST8, DAAM2, WWC1, CORIN, MOV10L1, NF1, PSMB7, MED15, HES1, GALNT10, FUT5, WDR72, CD93, PAG1, EFNA5, EBF1, SPRED2, FAM133A, ADCY5, ZNF578, SPATA31C2, MAGI2, CCDC174, CALN1, KDM4C, DTWD2, MYH9, ABTB2, PARP12, F9, CCDC178, SKAP2, USP18, GLG1, LRRTM2, DIXDC1, VWA7, PTK2, RFPL4B, PRKAR1A, SNAPC1, PDE9A, PTPA, ARHGAP40, MMP11, KCNB2, ROPN1, FBXW7, SLC14A2, LRRFIP2, SCEL, HS3ST3A1, ADCY8, IFNA2, CMTM8, PRKN, MEIS1, RAP1GAP2, PIAS1, C5, HIPK2, EXOC4, HNRNPL, UNC79, IL4R, PPP4R1, MAML2, XPA, GDF15, RBMS1, RABGAP1, EDNRA, PJA2, ARHGAP25, TTR, NMUR2, TMEM250, CSRNP2, UBE3D, KCNH5, KIF26B, TP53INP1, PLCL1, RP1, PRSS1, SIL1, FSTL4, GPR68, VTN, ITPK1, ZFHX3, RSPO3, HNRNPA3, ADAMTS9, CDK20, PRL, SLC18A1, ENTPD3, ATP11B, SNTB2, SDK1, PDIA5, LRRC74A, PXK, RARA, AOPEP, BPHL, SPOPL, ADAM10, FARP2, KLF4, COL6A1, KMT5B, GPC3, IGFL2, MIB1, PRLR, KDR, TRIM3, JARID2, STIMATE-MUSTN1, ELP3, DLC1, ATP8B1, ZNF184, CNKSR2, MESP1, LBR, IQCH, CSMD1, TLE3, PDE1C, SCARB2, VCL, HOXA1, RBMS3, CPA4, STEAP1B, KCNJ6, HEG1, MAML3, LHFPL2, STX8, EPHX2, SEMA6A, LMBRD1, SKAP1, IL3RA, NAP1L3, ORMDL3, PRDM1, BCR, KSR2, ASXL3, ME3, PACRG, RNF32, RGS3, KCNMA1, MEF2D, CD47, UST, PELO, AFF3, GPAT4, GCN1, CBX4, PPP1R2C, HRH2, AKAP13, MAOA, DUSP26, ERCC6L2, NKX3-1, TUT7, POU6F2, TMEM209, ACSF2, RCAN1, SERPINA1, DYM, RETREG1, RAI14, ARHGAP24, SHROOM3, ARL4C, FREM2, SYPL1, OR52R1, SORBS1, ABTB3, PIK3CG, CAMK2B, CYP3A5, BNIP2, SGCD, TMC1, RFX6, ZNF608, WDR7, FRG1, PDLIM5, EYA1, DNPEP, ZNRF4, GAS1, RERE, HS3ST4, ANKS1B, SYNPR, GRAMD2B, KIF13B, WWOX, MAP3K8, DCAF5, SLIT3, CFAP299, DNAI1, PI4K2B, HNRNPUL1, ASTN2, CACNA2D3, ETV4, PARP11, TYW1, KRT39, NFASC, PCMTD1, MRAS, SKA1, LYPD6B, CREBRF, ROBO2, JAZF1, COLEC10, CDV3, SOWAHC, XXYLT1, ANKRD44, S1PR3, IRF2, GRM3, SOX14, EMX2, SLCO3A1, RIN2, ZNF280B, STK31, PREX1, ARFGEF3, NEDD9, RPS6KL1, BCL11A, LIPG, SDC1, BARX1, MED27, CDKAL1, NUFIP1, DLK1, COL18A1, BCAR3, RUNX2, CATSPERB, THSD4, PTPRT, PXDN, DSG3, MAGEA11, PACSIN2, RFC2, IRX1, SMOC2, C5orf63, MATN2, ACVR2A, MAG, BNIP3L, KIZ, KDM7A, CFAP61, MYO18B, FBXL13, FAM9C, CHST12, LPP, GJA5, RNF34, GLIS3, UCKL1, BSN, PGBD5, RIOK1, FER1L6, TGM3, IL1RAPL1, NMNAT3, METTL24, ROPN1B, C8orf74, CDC42EP3, TFF3, TNRC6C, THADA, NUDT9, CDH6, YKT6, RORA, ASIC2, ADCYAP1, UNC93A, SPINT1, NPAS3, CDHR3, FRMPD4, HNRNPM, ZNF658, IL6R, SNCAIP, MDN1, UBAP2, GAPVD1, DISP3, ARRB1, IL33, RXRA, ZBTB7C, XIRP1, SNX25, MVB12B, TMEM40, LNX2, LRRFIP1, EDARADD, RAD23B, VPS13B, GOT2, PHF2, SORBS2, CBLN1, DSCAM, IFFO2, EPHA4, CRIPTO3, MAGI1, NKAIN2, FGFR2, ROS1, BEX1, MCPH1, ZNF217, CFB, TRIB3, ATXN10, FRMD4A, PALM2AKAP2, AUTS2, TBC1D1, ARHGEF10, SCFD2, DSE, RELL1, CCNI, ADCK1, DOCK8, KCTD16, IRX2, VWA3B, SOX6, CUX1, LRCH1, FXYD6-FXYD2, HSF2BP, NR2F6, ACSL3, SHQ1, ACKR3, LYZL1, MN1, KAT6B, SOBP, AGAP1, TTLL5, CARTPT, MDGA1, CTPS2, ZNF445, PAK2, DGKI, PER2, TTC28, IP6K3, ACTL7B, MYLIP, CRIM1, SLC67A2, HECW1, SLC29A3, CLU, SIK2, BTBD9, AMBP, RPL14, GIGYF2, BMP7, CMKLR1, EPSTI1, FANCC, RPS3, ZMYND8, SPINK1, IGF2BP3, FRS2, ABL1, C9orf152, IL20RB, KHDRBS2, VRK1, SORCS2, PASD1, GPT2, ELP1, DST, SERPINA4, PHLDB3, ERN1, TLR4, TLN2, HS3ST3B1, NEO1, MIPOL1, MAST4, DPP6, WIPF1, EPHB1, KRT18, PTPN23, LYAR, KPNA7, DDX18, BAIAP2L1, USP25, PIP5K1B, BAIAP2, PRDM16, TTLL2, ICA1, FBXO25, DDC, NPVF, EPB41L5, HCN1, S100P, ITGA7, KIAA1958, KCTD15, RAD51B, ADCY1, LIPC, LSM14A, ALG14, MLPH, ITGB8, DNAH7, SOX11, CRY2, TBL1X, CGA, CFAP206, MED13, BMF, LHX3, SPINK5, SLAIN2, ELL, ARL4A, LCLAT1, TMPRSS3, CERS4, MSI1, UNC5D, PTPRK, SMG6, KHDRBS3, PEMT, MYRIP, SATB2, TF, ARHGEF28, LHFPL6, MAPKAP1, DAPK1, ANP32A, PLXNA2, CALD1, NR4A3, ABHD2, CA10, ZHX2, ZNF541, PPEF1, APBA2, RASA2, MAGEB17, TTC29, CORO2A, RPS6KA3, DUSP9, LEF1, KCNAB1, FSCB
Column: NIHMS1534202-supplement-7.xlsx-Sheet_1-symbol
Caption: excluding peaks that showed H3K27ac signals at the DE and FG stages (Figure 6B; **Table S7**)

Paper: PMC6636862 (part 3 of 3)
